Gene lists read by software from the paper's tables and supplementary files (Rummagene). Names were converted to human gene symbols, whatever the organism studied; row order is not kept.

Genes (12): ATP5PF, F10, F11, F12, F2, F3, F5, F7, F8, F9, MAMLD1, TBXT
Column: eraf042.nxml-Table_1-Unnamed_0

Paper: PMC12116180
